Source: Rummagene, which extracts columns of genes from supplementary tables. Genes are given as human symbols even where the study used another organism, and not in the table's order.

Genes (10): DYSF, SLC7A11, HSPB1, TCEANC2, YJU2, ITCH, CYP51A1, MUC1, CACNA1D, BMP8B
Column: v1.xml-Table_3-Gene

Genes (7): MICAL3, RGS4, NCOR2, GATM, LRRC27, TP73, UCN3
Column: v1.xml-Table_4-Nearby_gene

Paper: PMC8385228
